Paper: PMC11617529
Source: Rummagene, which extracts columns of genes from supplementary tables. Genes are given as human symbols even where the study used another organism, and not in the table's order.

Column: fcimb-14-1416925.nxml-Table_3-Unnamed_2
Genes (15): CLSTN1, NOD2, FAM168A, CAST, BCL9L, IGFBP4, KCNA2, SNX11, EMILIN2, BBS4, RIPOR3, DOK1, CIMAP1B, LY9, ITGB2

Column: fcimb-14-1416925.nxml-Table_3-Unnamed_5
Genes (13): HLA-DQA1, MARCHF9, TMA16, GRIP1, CYTH4, NIPAL4, PPP1R1A, ANGPTL6, SNN, SMIM20, CHN2, SARM1, TSLIG3B

Column: Table2.xlsx-Sheet1-Supplementary_Table_S2_Sequence_of_primers_used_in_qRT-PCR
Genes (6): IL21, IL24, GBP5, GAPDH, IFNG, GBP4

Column: Table3.xlsx-common_mRNA1192-Unnamed_1
Genes (1181): HMOX2, PHIP, POU2F1, GP6, UQCC2, MCOLN3, PHLPP2, CYREN, VPS37A, ESR1, VASN, DCST1, C1orf167, GRM7, SRSF7, C1QC, GLIPR2, TLDC2, MXD3, ARL2BP, NDEL1, SLC35D4, PVRIG, IDH2, WDR82, ZNRF2, MAST4, TMA16, LRRC8A, ENAM, KRT20, STING1, PRR9, RILPL1, ASPDH, AKAP7, NR3C2, MOCS2, GBP5, MEX3A, DTHD1, APOL3, TAP1, KY, TAPBP, ADAMDEC1, CADM3, NFIB, SYCP3, BFSP2, MAP3K3, GTPBP1, RNF213, KCNA2, BHLHE41, SLAMF7, CATSPERE, HENMT1, SAMD9L, ABRA, TP53I11, SNN, BRD10, IGFL1, STARD3NL, DEXI, CKMT2, ZNF517, HLA-C, DAB2, CARMIL1, CC2D1B, C1QB, TTPAL, LGALS1, VASH1, RELN, C11orf21, PDIA6, ASB7, PRRT2, WDR75, SNX30, STAG3, RPAIN, IDI1, SYNE1, SERBP1, MMP3, ASPG, FANCL, POLR1G, RIC3, ADAM12, HPS3, UNC50, GHITM, ZNF80, KNG1, S1PR4, TDRD6, GABARAPL2, USP30, PRPF40A, TRABD2A, TNP1, CRIPTO, NPNT, ATP6AP2, FAM177A1, NF1, PDK1, MYBBP1A, PSG5, MMEL1, NFATC3, MEF2A, OR2I1, IFT38, MAB21L1, ACTA2, ATP6V1G1, GNS, AOPEP, CYP1B1, EME1, PTPN1, PTPRK, DHCR7, NIPAL4, SP100, SLC35A5, KIAA2012, HYCC2, SAMD4A, OXA1L, PLEKHO1, TP53BP1, ZNF276, ALOX15, MYOT, TTC28, ACTR3C, ABI2, FCHSD1, ELK3, ATP5IF1, PER3, WDR41, SMTNL1, EMC3, DAZAP2, USF3, ARL4C, SLFN12L, LRRC53, ZCWPW1, CYTH4, APMAP, LTB, PCED1B, JSRP1, PARP12, IRX6, C9, EPHA1, CORO1C, MTRFR, BOC, GFM2, CDKL1, NEK11, EPB41L5, FBXO40, SMG7, NSMAF, SELL, PLAAT4, ITGB1BP1, ITGA5, RIPK2, TMEM131, PON2, IPPK, CFTR, CKM, DCP2, MTIF3, TFAP2B, KRT12, CRISP3, MGAT1, DENND1C, ZNF214, NDUFC2, TMEM218, MARS1, GRHPR, SMIM20, PRPF40B, EMC9, COL4A2, MYH3, SCNM1, CLEC4E, GNA12, ZNF48, ZNF587, LYSMD1, MZF1, HAT1, GBP4, NR1H3, FSIP2, KCNJ1, S100A9, LCP2, TPT1, TMC8, TAPBPL, HEXD, NDUFS8, CMSS1, DCBLD2, S100A13, DDX43, CLEC1B, KRT40, RRP1, ACTR3, CERS3, CCR3, CD163, IRAG1, RAD9A, YIF1B, PYGL, TCOF1, ETF1, HLA-A, DOK1, USP49, C1R, GCLC, PTPRQ, ENTPD1, PSG3, P2RX6, PRSS23, SEMA4G, BLMH, GSG1, THAP11, ITGBL1, RIOX2, LYVE1, PSAP, KCNA3, CIMAP1B, SLC12A8, GIGYF2, SSPN, ZNF790, PPP2R5C, PPFIBP2, GK3, STAT3, MAGI3, HCN3, ANTXR1, TMEM17, KRT32, DENND3, MATCAP2, SAXO6, TIMP4, ANXA2R, THBS2, FIBIN, ZNF45, ESYT3, ANKUB1, WDR90, JARID2, PIGH, ZCCHC18, CP, ARHGEF39, SGCE, TRIM52, LIG3, KHDC1, FBXO25, ABCG5, AGPAT1, C22orf23, C1QTNF6, ARHGEF40, SMARCAD1, STK17A, B3GNT5, NELFCD, RBM38, PLCG1, EPHB1, BBOF1, ABCA12, ATP2A1, NTPCR, BARX2, GZMK, GDPD4, EXOC2, PIK3C2G, CANX, IL12A, GCNA, SUCLG2, MMP2, ZNF497, C5orf58, C1orf74, DHX38, TBC1D1, AHCYL2, CNNM3, PKIG, PLPP6, AFG3L2, AMPH, STAU2, ADRM1, GRHL3, RAB5IF, DOK6, KCNJ15, SCART1, PAX9, ZHX1, CLN3, F2RL2, PHC3, TRA2B, MGAT5, THEM5, HEBP2, HHEX, KLRK1, CDC16, CERKL, RHOH, SNX22, CTSS, HUNK, RAPH1, ZEB2, MPIG6B, GMDS, C1QTNF9B, NEDD9, TASP1, BID, ACVR2A, RIC8B, ITGB2, ITGA8, CEP250, MALSU1, MPPE1, PARP9, SLF1, TM2D2, RPS6KB2, CLEC9A, PSG9, SLC2A13, LRRN3, MPZL2, KRR1, CAMK4, ZNF341, IQCK, SLC4A5, TARBP2, ZNF793, INTS11, PRELP, ASB2, SEPTIN9, MTERF2, CHRNB2, IGFBP4, TRIM14, PYROXD1, PLCB4, CCR2, LOXL4, COPG2, IL7R, METTL17, TMEM80, FBXL5, TBL1X, LILRA4, EPB41L3, NFE2L3, HGF, UNC5C, CCDC172, ARSK, LYZ, LRRTM3, GPR39, ZC3H3, NELFE, TFPI, NET1, GRIP1, TMEM232, ZNF135, HASPIN, CAST, HTRA2, KRT23, CXCL9, TSEN54, IL10RA, CHRNA10, TRAM1, FLRT3, OBSCN, FANCC, MAK, LST1, TBPL1, JAK1, NMT1, FBXW12, ORM2, SLC35A4, HLA-DRA, VPS4A, SLC9C1, TERF1, MIPEP, SIK3, COL16A1, AFAP1L2, SLC30A4, REX1BD, TGFBR1, IDH3A, ANO3, CAPN11, MSC, RPL10, PHF12, MMP25, RIF1, PDIA3, OPTC, CCR5, TRIM31, ATP2A2, POLR2E, CD244, SRPX2, ITGA9, SLC31A2, VAMP1, ENO3, TEDDM1, MCTP1, TRPV6, KCNIP4, NLRP6, MTFR1, HLA-DQB1, FZD4, CBFB, CLCF1, PDCD1, FAM168A, SIGLEC9, CRYAB, NECAP2, B2M, PTGDR, UBXN11, RRBP1, MAPK7, BASP1, SLC25A26, BCAT1, XRN2, M1AP, ARK2N, LILRB4, RPA2, XYLT1, WDSUB1, HEATR5A, TUB, PRKCQ, TSNAXIP1, TPM2, TMEM108, CD93, TOR3A, ACSF2, ACTB, UQCC3, HERC6, TNFAIP3, PLCZ1, GIMAP2, ERI2, SELPLG, L3MBTL2, TRMT1, NMNAT2, FRAS1, BRI3, HECTD2, HLA-E, PPP1R1A, MICAL3, VAT1, CD40LG, PRRT1, VPS13A, CDC42SE1, FCRL6, COA5, MSN, WFDC13, ZC3H8, IRGQ, MAP1LC3B, DTX3L, MED12L, PDGFRL, FEN1, SEC14L5, PTGER2, ZFP41, ZNF671, DTL, IFITM1, CHN2, BCAS4, TEAD1, TRIM46, TBC1D31, GPX7, FRG1, BBS4, MATCAP1, ADAD2, DICER1, KMT2E, SNCAIP, NPRL2, CKAP4, CYBA, SKA2, LY9, GGT6, AADACL2, RPS11, SP140, ZNF575, CAV2, PPID, ARHGAP9, HLA-B, ASGR1, RDH13, ZNF829, ACAP1, RNF145, NPHS2, SLC24A2, SLC22A4, SIGLEC10, GASK1B, ATF7IP2, MYEF2, OGFOD3, KCNA10, ZFYVE21, TRAPPC13, GID8, KCNK7, LRIG2, MMP19, DTNA, CFAP126, SSH1, OPRM1, PSD, PCSK1, ADNP, ADAM28, A2M, PPM1N, PACSIN2, SAV1, PPP5C, COL6A3, S100A7, VIM, PPIB, OXR1, LPAR6, TCTN1, TMEM72, IFNG, CAMK2D, GULP1, HSD3B1, STK25, CYB5R2, ERCC6L2, GMPR2, CEP83, DCAF13, SMURF1, CSNK1D, NPC1, WDR86, ZNF571, HNRNPA3, GRIP2, EVA1B, EDA, RGS6, KRT6A, ARCN1, PSMB8, IL18BP, SPATA9, LRRC74A, COL4A4, ERG28, MMP9, GCSAM, SLAIN1, KRTAP3-2, CD48, CATSPER1, CYBB, PARP8, LPIN3, ATP8B4, NFKB1, ZSCAN16, OTOGL, TUBG2, CTBP2, DISP2, FLACC1, IL21, RPTN, CTH, DHRS1, TMEM181, HLA-DMB, KCP, ETS1, LAMA2, PTPRC, TTLL10, WDR54, PRDM8, RNF141, KIAA1549L, SLC25A46, NTRK1, NPIPB4, LRRC75A, DEPP1, SECTM1, TRUB2, CENPO, CENPV, SHROOM3, TCEA2, ANGPTL2, MEP1B, PRKAR1A, SACK1G, REN, CALML3, PGLYRP2, TNNT3, PDE7A, ORC4, PITRM1, KCNH7, NRXN3, RFTN1, TNFRSF14, ZNF562, PSG1, NUP155, NPBWR1, C11orf65, PTPRB, SLC12A1, ANXA9, VDAC2, NME7, LARP1, RRP7A, RHOG, APOBR, ZC4H2, GPR20, RNF175, SNX11, CLCC1, STARD4, WNT1, ARHGAP21, TSPAN3, LTO1, GIMAP4, SLC47A2, ADAMTS9, ACO1, GSE1, CSKMT, BRF2, CORO1B, KMT2A, BNIP5, CCDC200, LITAF, PSG7, PLAGL1, OPN3, BEST1, MBP, DDIT3, PIP5KL1, PTCHD1, NCR3, GAS6, METTL14, ATP6V1C2, CDCP1, TSTD2, CLSTN1, SLFN14, BTN3A3, JAM2, ATXN2L, SLC7A6, LIPA, RPS6KA2, PRKAG2, LIAT1, FOXH1, CFAP44, AMN1, GALNT1, CA1, UBP1, ALK, MEGF11, TMC6, OGFRL1, ZBED4, PAQR3, ABITRAM, SPDYE17, DUSP22, PPFIA1, LELP1, SLC3A1, RPS18, RHOBTB3, EEIG2, SMN1, PARP10, GSDMD, WNT2B, SEL1L, SLC35G2, FCGR2A, MARCHF9, TRIM32, SNX32, STAC3, FCGR3A, HSPA6, C5orf63, USH2A, STRADA, PSG11, NLGN3, PPT1, SAR1B, COA1, ACOT8, KIF1C, LRRC18, RPL31, SLA2, ITM2A, TP53INP1, CYFIP2, RAB31, E2F2, ACBD3, TSPOAP1, SLC25A15, ELP3, FGF10, TAX1BP1, C1QA, GOLGB1, RMC1, TP53I13, MIEN1, NFKBIA, SLC25A11, MAMDC2, HPS4, DNAI7, GLS, ATG16L2, TRHDE, RIPOR3, DDB2, C10orf71, TYMS, LSM4, CLDN4, LTA4H, SLC12A7, NLRP7, DPH5, INSL6, CBX7, RFX7, CLIC5, UNC5A, PAQR8, PSMB7, ARRDC3, ZNF404, RNF6, CYP19A1, KCNJ6, PITPNA, UBN1, APOL6, APOL2, BMP6, ZDHHC9, CDH13, IL26, EMILIN2, CBY1, ANAPC7, GPR150, LRRN2, ABCC10, IFT20, VCAM1, ABCA4, COL3A1, SAT1, LANCL2, SKP1, PDAP1, ADAMTSL4, SRSF5, APPL1, CDH23, C21orf91, POLG2, CAMK1D, SLC1A1, ERVFRD-1, INSYN2B, WDHD1, HLA-DRB1, EIF2D, FPR1, SOD2, NUP88, IKZF1, NOL6, GDF15, GRIN2B, WDR91, CFAP90, TVP23A, PLEKHG3, NOD2, C14orf93, SPMAP2, TMEM204, GRINA, DCLRE1C, LIMK2, INSYN2A, MMP1, RPS23, ITPRIP, SYNM, PIGF, PRCP, SAMD14, ZMYM6, PRKCD, ZNF518A, C3orf52, MYO1F, PTPN2, SCG3, YWHAH, ADCY2, GIMAP8, CRMP1, PSMC2, TPO, CCDC146, RPL36AL, SERPINB3, CDKN2B, TSLIG3B, LINGO3, PATL2, DNAJC16, ANXA10, ZNF587B, FOXO4, TMEM50B, METTL1, MYO9A, LRCH3, IL27, FASTKD3, SARM1, CACFD1, LANCL1, DDAH1, PRKAR1B, CETP, HOXB2, NFKBIL1, DDX39A, PCNX1, NEUROD2, ALDH5A1, CHST11, KBTBD12, APPL2, PCMT1, RNF43, DNAJB13, IFI16, MAML3, GSTCD, FUT8, TGM4, SPTY2D1, SLC16A13, TSPYL1, MED28, ZNF154, CAMKK2, ZBED2, SOX12, SLAMF8, BCL9L, CHKA, PLXDC1, ITGA6, ZNF333, LIPH, OSBPL10, TIMMDC1, ANKRD13D, TLN2, KCNU1, PROB1, MEI4, EML6, MMRN2, FAM216B, GM2A, BIRC3, RUVBL1, ZBTB20, KRT3, DUS2, CLDN18, ANGPTL6, PIGBOS1, TESK1, FAM185A, HOXA2, FNDC9, TRPA1, MGAM, FBXL13, FAM47E, SLC7A6OS, PSG2, FMNL3, TMEM120B, CDC42EP3, DSTN, EME2, TRPT1, LRRC28, ASB8, CMKLR1, ZNF433, CTSA, TRIM24, CEP72, PRSS48, INKA1, SOS1, NDUFA3, ILDR1, CXCL10, CDC14A, SNRK, SPINT4, OXSM, PRR29, F2R, NUP214, ARL8B, MED11, TMEM132A, RHOBTB2, C1orf56, CEP128, PSKH1, ERCC2, APOL1, TSPAN11, PPP3R2, ARSG, AANAT, EFCAB13, POLD4, TMEM79, BRD7, CPD, DNAH11, AMOTL1, DMTF1, SBF2, ALKBH4, METTL9, TECPR1, PSG4, ATP1A1, ATXN1, PRODH, DTNB, ADGRG5, SMAD5, SLC5A9, TSHZ2, KCTD19, BCL2L12, SPINT1, TCHP, L3MBTL3, LBH, NUP62, HOXB3, MAGI2, PZP, GIT2, CMTR1, HLA-DQA1, PSMC1, TMEM39A, CD74, ZNF391, SVIP, CD6, NPY4R, PRR3, JOSD2, CKAP2L, CMPK2, IL16, LMO3, GPRIN3, MDN1, GBP2, ARHGEF26, NSF, ABHD15, NASP, STAT5A, PGR, LIMD2, SLAMF1, SLC24A1, FADS1, ACAN, ZNF627, ZNF140, PHC1, OXNAD1, ZNF469, TENM1, HNRNPU, TBC1D17, HLA-DPA1, CNPY3, DTX4, AKT1S1, CALM2, XCR1, FOLR1, PTPN21, TULP1, TIPE3, USP47, ZSCAN5A, IL24, CHORDC1, LDHAL6B, ST7L, FAM78A, CABLES1, SMIM5, CHDH, GLI1, HEBP1, SUPT4H1, COA7, LZIC, TPCN1, SYT1, IFI44L, MED12, SCGB3A2, CEPT1, TMTC3, MAZ, SPMIP2, NVL, CCDC191, GEMIN4, CYP2R1, PKD2L2, TLCD3A, GNPTAB, ZSCAN18, MX2, GDPGP1, HDDC2, PHOSPHO1, PSG6, CCDC15, MYBPC1, TERF2IP, KCNS1, COX7A2L, KLC2, MRS2, ST3GAL6, CLMN, SLC22A5, KRTCAP3, TNNI1

Column: Table3.xlsx-Unique_mRNA_UCLand_NUCL986-UCL
Genes (981): FRMD5, CALM3, STC2, B4GALT3, NRIP1, GLIS3, IGFBP5, LSR, CIT, CFAP157, TSR2, UCHL3, PRTFDC1, EXOC3L1, RASSF4, TRIP12, C1orf87, RICTOR, SUV39H2, HIRA, SKIC8, CAPZA1, HLA-DPB1, AP5Z1, NDUFS2, ZNF618, COA3, TCF7, OGG1, TP53INP2, C14orf119, FAM168B, CCDC69, ELOA2, NCOR1, FZD3, ADIRF, CNGB1, KLK10, DNAH12, MACF1, SLC35E4, TMEM121, POMGNT1, RNF126, PNMA5, DBP, ARID4B, ZNF181, FARP2, RAPGEF6, NUMB, PPP1R13B, UTP20, MPV17, SCAF11, COL5A2, EED, SMIM14, BIK, IGSF22, BLM, FAXDC2, CHD1L, LRRC47, ANKS1B, RXRA, TIMM22, NMD3, GARRE1, ALX3, MTMR10, SPARC, PAICS, FMN1, CLDN10, CBFA2T2, FCER1A, PPP3CC, PXT1, CLOCK, MTSS2, HMGCR, NEO1, PTPRE, STAB2, EPSTI1, GRPEL2, USP54, SLC6A4, SLC39A8, DNAH1, THSD7A, GNGT2, RGS13, MDM2, SLIT3, UNC93B1, BTBD1, ACO2, RERGL, CLEC2D, LARP4, MAD2L2, CERS4, CATIP, PRMT7, WDR83, CFAP52, HSPA4L, CHCHD7, PDPN, GGA1, GPR37L1, CEACAM16, AARD, OR10A5, SKIDA1, GDPD2, ZNF843, YPEL4, TMC3, PCBD2, POC5, DENND6B, ZNF280D, TRAF1, NR4A3, DEGS2, LSAMP, MRPL32, ZNF791, ERLEC1, GSS, XPO1, TMED8, IGF1R, PHB2, CIITA, MRPL52, RUFY1, RABL2B, TACC2, IL11RA, STX7, ZFP3, TMEM144, BACC1, CLASRP, TNFAIP2, ITGB6, NUDT10, C1orf122, COL27A1, MCF2L, EPCIP, FAM50B, ZSCAN30, FBXL2, C1orf54, ACSS2, ITGAM, NUMA1, SACK1E, FCGR3B, RLBP1, CMYA5, CORIN, CA6, MRPL51, DCAF15, DDX19B, KCNK12, HRC, GDAP1L1, RUSC2, PLN, LOC400499, TMPRSS11D, ZNF880, CTLA4, BYSL, CHAD, SPINK13, RYR1, DMAP1, GCFC2, TICRR, COXFA4L2, LETM2, LIN54, PPM1H, STRC, CPSF4, VPS37B, TTC23, SULT1C3, GPC6, NUDT19, PPFIA2, HLA-DQA2, APBB2, LPGAT1, PRPF39, ACSBG2, PTK2B, TBXAS1, NUP37, TCAF2, HIF1A, LRRC49, OPLAH, DDIT4, CYTH1, AADAC, LPIN2, PLP2, ZFP28, EPS8L2, PCARE, CNOT12, FGL2, FAM86B1, CLDN1, SSH3, AP2A1, CDC7, GSTM3, LMCD1, ZKSCAN3, MGAT3, SMPD3, DDIAS, SIRPD, MESD, CLU, GLUL, CUL4B, C1orf174, POLM, SPAG4, RPS6, DBF4, INKA2, GALNT5, OXER1, CFLAR, SNX20, CHTF18, DDX55, SHFL, RBP5, DDX5, ADGRD2, SH3BP1, MRPL36, TIGD6, HSPE1, BRD3OS, PCBD1, COMMD9, GSAP, ALPK1, PRSS54, GAPVD1, SYNPO2L, GALT, ACSS3, TRPC6, KMO, TSC2, COMT, FAM171B, FIBP, NEMP2, DDR1, THNSL1, REPS2, MYH9, SCIMP, GPR152, SPIRE1, RAB30, GARIN6, TAF6, C5AR1, TRIP13, HEATR6, NR1D1, BMPR1A, COX16, SEL1L3, STRA6, HS3ST1, HARBI1, KIF2A, TP73, MBOAT4, TPGS1, TNC, RGS2, TTLL3, HAS3, TTC23L, EXOC3, JKAMP, HSPB7, PAX8, GRIN1, ARAF, PHGR1, EHBP1L1, SPATA31F3, CNP, ZNF660, ABI3, ATP6V1E2, ADCY7, B4GALT1, ARHGAP22, IRX2, FNTB, CASZ1, S100A4, ERC1, SHLD1, SRSF12, CBR3, MRPS18C, SART3, RMDN2, ZNF407, DGKE, MRNIP, KIF27, CHTOP, PRTG, KRT17, MCL1, ABCA10, ZC3H10, ALDH18A1, PLS1, COLGALT2, PRR14, WDR62, CDKN3, RNF212B, TEDC2, LOXL3, HOXA10, PRB4, SLC16A14, SYBU, ZSWIM7, CPB2, IL1B, SULF2, SYNE2, AP1S2, CCDC78, PICALM, FUT2, RECQL4, CTU2, PBXIP1, ADNP2, SLC22A3, HSD11B1, SLC7A14, APOB, DGAT2L6, SLC39A14, TMOD3, TREML4, ATOX1, TMEM229B, ATP13A5, CABP7, LHFPL5, ATRIP, MYO5C, KCTD18, ZFTA, PPM1L, DHX16, SEPTIN8, EIF2AK3, KLHL8, CFAP77, IGFL3, FYB1, NOL7, CIPC, PRC1, IRAG2, TOM1L1, SERF2, PCNT, CALR, RPL10A, DOCK11, IGLON5, IL1A, DCAF1, ANXA5, TSHR, PRSS37, NPC2, G6PD, NSMCE4A, BLTP2, SPG21, HNF4A, FRMD4A, SLC47A1, DZIP1, MCM3AP, DVL2, LPO, USP20, YBX2, ZSCAN22, SLC10A2, RPE, HHIP, NCAPD3, RNF150, OTULIN, MYLK4, PHLDA1, QTMAN, PLB1, PBRM1, VTA1, THRB, SLC25A35, B4GALNT1, APEH, FAS, ZFYVE26, DUSP18, EPB41, PROX2, RBFOX1, KLF6, GLUD1, SPATA32, KLRF2, C20orf204, ATG5, DOLK, SLC46A2, TNFRSF11A, TUT7, ZFP14, TFEB, ATP1A4, HEPN1, ABI1, URB1, TOR2A, AURKA, ACSM1, HSPG2, DPYSL3, LAMTOR2, ZNF57, CHERP, S100PBP, BMAL1, STRN3, INTS6, C1orf146, PGM3, GRIN3A, TCHH, ABCB9, HDGFL3, NANS, USP43, HMGN4, THOC6, TOP3A, RBIS, COX6B2, OLFML2A, KRT39, GPR82, RPL32, MMP13, TMEM253, THBS3, PDHX, BDNF, BCL10, CD109, GSN, RXYLT1, UTS2B, LHX4, RSRP1, USP42, FDFT1, TIPE2, NT5DC2, DNAJA4, SMYD2, NSD2, SPATA24, LILRA6, H1-4, PAXIP1, TMC5, THUMPD1, OPN1SW, SH2D3C, CTNS, COBL, CSTF2T, PKP3, PPP2R5A, ICAM5, COX11, WDR43, TMEM223, LEPR, UBE2N, SLC25A21, MAPK8, RNF167, C3orf49, TRAM2, MNMIP1, CTDSPL2, SUGT1, MRC2, RNF113A, ZNF350, ZBTB8A, MYLK, ZNF717, TRAPPC8, LIPI, DMXL2, NIPA2, RHAG, MLEC, TUBB1, CA13, RIT1, COL22A1, ASPA, CEP162, FAM184B, IGFL2, MSMP, DLGAP4, NEFH, TMPRSS11A, DNASE1, LMOD3, ATPAF2, PCLO, HDAC7, GSPT1, GHRL, IFT81, KRT77, OGFOD1, NDUFAF7, LRPAP1, PLTP, NAA25, ABR, FAM222A, GALNT6, XPOT, TMEM213, RORA, ABTB2, FHIT, PRP4K, RALGAPA2, PHF19, TRIM22, TLR7, RPL23A, RDH12, CLTC, SLC1A4, AGPS, RNF138, CDV3, MFSD11, NHSL1, CSGALNACT1, NLRC3, SMARCA5, SZT2, LRRC8C, SYDE2, PNISR, CDC42BPA, TMEM62, BACE1, SLC41A1, TOMM40L, C4orf33, ANKRD12, BCL9, BBLN, TMEM63A, PDZD8, C2CD4D, BCAR3, SHPRH, MIX23, WDPCP, ZRANB1, TRPM3, C3orf62, TXNRD1, WSB1, ZNF540, GPRC5D, PXN, CSNK2A2, GRIN2C, ORMDL2, SUSD4, FYCO1, DNAJC2, GOLGA2, PARD6G, SLC34A1, RYR2, OVCH2, RHOF, RUBCNL, C14orf132, CDC37L1, SGCA, CEBPD, TAS2R39, MAP4K5, SPAG1, FAIM, KRT15, RPS27L, COL4A1, LENEP, PIERCE2, POLRMT, ARHGDIG, SDS, CD160, VTCN1, MALT1, OPA3, FAM186A, GLO1, PRORP, OR10V1, KRT37, SPTBN5, PIMREG, AP1AR, TLR1, FKBP5, ATP5F1A, ZSCAN31, PGS1, MBNL3, MGST2, FANCI, PGAP4, NAPRT, CPM, PTMA, PKD1L1, ZBTB25, SLC9B1, MARCHF3, RNF11, LIAS, DBI, LIFR, UBA7, RERG, PEX10, ATP8B1, LAMTOR1, LGALS2, TGIF2, RAI2, CAMSAP2, CLNK, BOLA1, SIM2, PRPS1, MARCHF8, CRISP2, SLC13A4, CYB5D1, LTV1, PRDM5, ACTR2, ZFP2, LILRB3, DYRK2, ADGRG1, TOGARAM2, NMNAT3, BTG3, CFAP161, BTBD9, KRT35, CEP70, TFAP2E, CLDN11, B3GAT1, NR2C2, TRAPPC3L, SLCO4A1, UPP1, ZMIZ1, PDE4DIP, HOGA1, KLK12, SLC1A2, KRT31, SLC23A1, NBEA, KRT8, MRPL43, CD8B, AFF2, ARL13B, GDI2, MAP3K13, SLC29A2, RABL2A, AMPD3, LORICRIN, ELN, FAM81A, PIGB, FBXW10, TPPP, MRAP2, FAM124B, DENND2D, LY6G6D, TSPAN14, SPTSSB, UBE2D4, OTUB1, BRSK1, NR3C1, KDM4E, RIPK1, PLXNB2, GTPBP8, SCRN3, FAM131B, GLRA3, HOPX, AP3B2, TEAD2, TMSB10, TMEM263, TMED1, CALCA, ARHGDIA, PRRT3, R3HCC1, ZBTB32, GTPBP2, RAB36, MLF2, FAM131A, POLR2C, UBAP2L, AXL, ZNF273, C21orf140, TUBGCP2, SATL1, GPX3, CD14, IPO4, SYCP2, SUMF2, MYOZ3, KCNA6, DGLUCY, CASP6, RTTN, DAAM2, TRMU, IL17D, MTUS1, STXBP4, U2AF1, FAM186B, TIA1, PUS10, MLLT11, STAP1, NDUFA1, TTC21A, UTP11, ATP1B3, AVPR2, TUBGCP4, SLC4A2, CIZ1, WBP2, KATNA1, BHMT, MAP1A, NDUFAF3, NAA15, PRKRA, CYP11B1, FAM227A, DTYMK, CRIM1, GJB5, TRIP10, ZNF487, CIMIP2B, STXBP5, FGF14, DDX54, PPP2R2D, LUC7L2, SHISA6, KIF22, EDDM13, RARRES2, PMP2, POLE2, PPM1E, ANGPTL4, IFT57, APOL4, ZDHHC24, ZNF568, ZNF662, INSIG1, TBC1D24, STX18, OR11H4, ZW10, HIGD2A, THOP1, AR, PDXDC1, SACS, SVIL, RXFP4, PLEKHF2, KBTBD4, PSMD5, GRID2IP, CTSL, CCN4, PTCH2, TNFRSF4, MKLN1, LBX2, ZNF132, GMNN, DCST2, PARP2, NFE2L2, NOTCH4, FAM193B, CERK, ADM5, MAP3K14, PATZ1, TLCD4, NGEF, OXTR, RHBDD1, ESRP2, C8orf74, MAPK1IP1L, AWAT1, C7orf57, TMEM266, FLG, FKBP4, PDK4, SCTR, CDKN2C, TNRC6C, ATG7, NOS1, GPR160, TSLIG2, WDR5B, FAT2, CPVL, TCEAL3, UBE2J1, ZNF711, ASAP3, S100A3, TBC1D4, SPTAN1, KCNRG, CACNA1H, PPP2R1B, CCDC97, PPT2, ZNF302, C2orf68, ATAD1, STK24, CFL1, TRAP1, ACD, CYP4A11, CIMAP2, FBLN1, CEP76, SLC7A1, MRPS12, HK2, DRC11, POM121, FHOD3, COPS6, ANO9, USP10, DHX29, ALDH1A3, TRDN, PLAT, CMTM3, PLEKHG5, ZBTB45, MCHR1, VANGL2, MPDU1, ZNF462, IQANK1, NAALADL1, GPATCH4, RPS3A, DBNDD2, OS9, MACROH2A2, ARSJ, DBH, MUC16, TMEM186, MARCKSL1, FBXO48, GBP1, DLX4, ACOT6, B3GALT6, CHPF, SLC44A3, CRLF3, NOD1, SH3GL1, ACP6, TTC1, CEP290, SPAG9, DLG2, FLAD1, KCNAB3, PLEKHN1, COL28A1

Column: Table3.xlsx-Unique_mRNA_UCLand_NUCL986-Unnamed_1
Genes (979): B3GALT6, PROX2, MTMR10, LOXL3, FBLN1, CDC7, CSNK2A2, HSPB7, DNAH12, KMO, HNF4A, TSHR, RABL2A, CFLAR, ABR, TMEM62, GRIN2C, TRAPPC8, NDUFAF3, BLTP2, RPE, KLRF2, KIF27, MGST2, CASZ1, PHB2, PXN, PIMREG, MAP3K13, PLTP, TLR1, TAF6, ATP1A4, TRIP13, SGCA, TMEM63A, CYTH1, DRC11, SLC10A2, ACSS2, FHOD3, FZD3, FAT2, RTTN, ITGB6, U2AF1, BTBD1, FDFT1, CA13, NANS, NDUFA1, ACOT6, SCRN3, ATP5F1A, USP20, COL4A1, LMCD1, GOLGA2, LETM2, CTSL, KCNRG, CLOCK, TMC3, ANGPTL4, SLC4A2, PCLO, SPINK13, LIFR, WDR83, ABI1, STRN3, KLHL8, SERF2, CRIM1, NR2C2, TPPP, MMP13, RHBDD1, CEP76, DGKE, CEBPD, GDAP1L1, TNC, SYBU, USP42, ATRIP, ZNF132, ZBTB25, YPEL4, NGEF, LEPR, PRTG, CPSF4, NCAPD3, CTNS, ALDH1A3, IGSF22, PPM1H, RUSC2, INTS6, ZNF462, BMPR1A, TACC2, GDI2, HSPG2, APEH, TMEM121, CEP70, HLA-DQA2, HHIP, HMGCR, POM121, WDR5B, DAAM2, ZNF181, LSAMP, CHPF, B4GALT1, BACE1, EXOC3L1, LAMTOR1, SUSD4, PEX10, IGLON5, GPRC5D, CERS4, DBP, C1orf54, CAPZA1, GGA1, C8orf74, MAP1A, EPCIP, SUV39H2, UCHL3, COMT, BCL10, ADGRG1, TCHH, GTPBP8, BTG3, RBIS, CDC42BPA, CSGALNACT1, NAA25, FYCO1, RNF126, NOD1, KRT39, SPIRE1, FAIM, NSMCE4A, IRX2, PLXNB2, GRID2IP, HSPA4L, MYLK4, RGS13, CPB2, SACK1E, AR, PHF19, SULF2, LRRC8C, FCGR3B, TTC21A, PRC1, CHTOP, MYOZ3, TXNRD1, C2CD4D, CFAP157, OXER1, ALPK1, WDR62, STX18, SH2D3C, RLBP1, ACSS3, HARBI1, USP10, LPIN2, FLG, RPS6, ZSCAN31, RARRES2, DDX55, ZW10, SCIMP, NSD2, PRRT3, RNF113A, UTP20, TMED8, COLGALT2, TEAD2, TOM1L1, HIF1A, EIF2AK3, ADCY7, SNX20, HSD11B1, REPS2, FAM193B, FUT2, LUC7L2, RPS27L, SPTBN5, MTUS1, RDH12, ZSCAN30, MYH9, SPG21, RSRP1, CYB5D1, AADAC, GALT, FAM50B, SMIM14, CEP290, NUDT10, PCARE, TLR7, TOP3A, NOS1, VTCN1, IGF1R, BCL9, POMGNT1, FAM171B, UTP11, RPS3A, FMN1, CTDSPL2, VTA1, FBXW10, RIT1, TTC23, ZNF880, ZRANB1, CCN4, GLUD1, OR10V1, KRT31, TMED1, ZNF273, ATP13A5, TEDC2, TUBB1, PIERCE2, VANGL2, GSTM3, VPS37B, SACS, CD14, ZDHHC24, PTPRE, ELN, OGG1, ZFP14, GRPEL2, PPP2R5A, C3orf62, CLDN1, MCF2L, GBP1, ZNF280D, SLC6A4, STRA6, ABCA10, GNGT2, ICAM5, KRT17, STAP1, ANO9, PGM3, ABI3, R3HCC1, RAPGEF6, ZBTB32, GARRE1, SHLD1, ZNF568, PKD1L1, TMEM186, SYDE2, SHISA6, LIPI, CDC37L1, TUBGCP4, GALNT5, PARD6G, OPA3, PLEKHG5, PRB4, MRPL52, FYB1, PLS1, RALGAPA2, DBI, AVPR2, NPC2, MCM3AP, DNAJC2, MALT1, JKAMP, TLCD4, ACD, KRT15, TNFRSF4, CHERP, ARID4B, MRPL36, DDX5, EXOC3, AMPD3, AP5Z1, RORA, PPP1R13B, PAX8, DCST2, PDK4, DTYMK, HEATR6, CD160, CIMIP2B, DVL2, MRPL32, SLC35E4, ZFYVE26, DNAJA4, RBFOX1, SKIDA1, TSLIG2, PTCH2, MACF1, SDS, OPN1SW, ZNF618, CLNK, SEL1L3, SMPD3, NT5DC2, HAS3, ACTR2, LIAS, CLASRP, CPM, SPATA31F3, BRSK1, CFAP161, THNSL1, CNGB1, LRRC47, THOP1, PARP2, NMNAT3, FBXO48, TTC1, NAALADL1, MRPS12, NUMA1, RNF150, TRIM22, BDNF, CASP6, SCTR, MRC2, COA3, SPTAN1, GPR160, LGALS2, NAPRT, WDR43, DNAH1, FKBP5, CRLF3, DOLK, PAICS, TOMM40L, PGAP4, MARCHF3, SLCO4A1, TMEM213, IFT81, ANKS1B, CERK, KCNA6, GARIN6, ACSM1, LHX4, CD8B, TMEM229B, GCFC2, SLC16A14, OR10A5, LIN54, KCNK12, TUT7, MAPK1IP1L, STC2, MUC16, ATOX1, CTLA4, MRAP2, ATG7, AP2A1, ADNP2, CALCA, TNRC6C, AP1AR, LENEP, MAPK8, POC5, PXT1, NBEA, DLGAP4, CLDN11, RECQL4, GPR37L1, TMEM263, POLE2, ABCB9, NOTCH4, FCER1A, CHTF18, ERC1, FAXDC2, THRB, ELOA2, FAM86B1, ZFP2, LSR, BHMT, RAB30, KBTBD4, PRDM5, NFE2L2, GSAP, MARCHF8, ZNF350, MYO5C, ACSBG2, MBNL3, LTV1, NHSL1, ZNF711, ORMDL2, HLA-DPB1, S100A3, SSH3, PPT2, SUMF2, CEACAM16, ZKSCAN3, SYNE2, SLC29A2, ATP1B3, NEFH, MCL1, PDZD8, DENND2D, OTULIN, ANKRD12, MIX23, NDUFS2, PDHX, CTU2, B4GALT3, CALM3, TCAF2, FRMD4A, INSIG1, TNFAIP2, COL5A2, RNF167, ESRP2, GRIN3A, BIK, MTSS2, DOCK11, MSMP, AGPS, CPVL, SH3GL1, STXBP5, TFAP2E, FAM186A, TTC23L, CMYA5, RERG, ZNF302, HIGD2A, TREML4, H1-4, GPX3, LHFPL5, THBS3, CAMSAP2, LPO, APOB, ZNF487, SCAF11, KRT8, KLK10, GPATCH4, SLC7A1, SLC46A2, CBFA2T2, EPB41, GAPVD1, LILRB3, PRMT7, TMPRSS11D, SIM2, NCOR1, PCNT, TBXAS1, TTLL3, TMSB10, C1orf146, MLF2, PNISR, TRIP12, COX11, KRT35, CRISP2, PHGR1, PTMA, TRPC6, MPV17, ZSCAN22, FGL2, NMD3, NEO1, HOGA1, HK2, MAP4K5, SMYD2, BYSL, XPOT, YBX2, ZNF57, CYP4A11, B3GAT1, OXTR, RGS2, ARSJ, S100A4, SEPTIN8, TOR2A, BRD3OS, OLFML2A, PPP3CC, GLRA3, UPP1, DMAP1, TNFRSF11A, ARHGAP22, AURKA, IPO4, PBRM1, ARHGDIG, TRAP1, GSN, PLEKHF2, DDIAS, ARHGDIA, FKBP4, FAM186B, PMP2, CIITA, CFAP52, SLC1A2, ATPAF2, PRORP, BTBD9, PRSS37, ATAD1, RHOF, SHFL, C14orf119, NR1D1, CIMAP2, TRDN, CHAD, ATG5, TMC5, KIF2A, CCDC78, SLC7A14, FANCI, IGFBP5, CA6, SPARC, RXYLT1, MRPL51, ZNF660, TPGS1, ZFP28, CLDN10, DDX19B, LY6G6D, CLTC, SLIT3, IL1A, ZBTB45, MRPL43, ADM5, TRIP10, CABP7, SLC25A21, GLO1, GLUL, CCDC69, SH3BP1, FRMD5, DDR1, MAD2L2, AFF2, PRKRA, CDKN3, IGFL3, LAMTOR2, MRPS18C, BBLN, IL1B, PLB1, CD109, NEMP2, QTMAN, LRRC49, PGS1, HIRA, PKP3, CDV3, RMDN2, OS9, SPAG1, CALR, DCAF1, HDAC7, CLEC2D, PLAT, SVIL, DDX54, SPAG9, MARCKSL1, TMEM253, KCNAB3, LBX2, THUMPD1, ACO2, PRSS54, DDIT4, GJB5, CDKN2C, TIA1, FBXL2, OVCH2, SART3, DUSP18, PCBD1, FAM131A, AP3B2, CIT, COL22A1, NOL7, TP53INP2, PDXDC1, GHRL, ZNF843, IRAG2, ALX3, RAB36, PPFIA2, USP54, PLP2, RXRA, PSMD5, OPLAH, EHBP1L1, CEP162, ZBTB8A, HRC, USP43, RICTOR, SYNPO2L, TMEM144, TMOD3, KCTD18, PRPS1, KATNA1, POLM, TBC1D4, POLRMT, SLC34A1, ANXA5, ARAF, KLF6, RNF212B, CNP, ASAP3, COL28A1, BMAL1, COX16, SLC23A1, G6PD, SATL1, STK24, ALDH18A1, DGAT2L6, SMARCA5, HMGN4, PRR14, FAM227A, UBE2N, BCAR3, DENND6B, NR3C1, MAP3K14, CATIP, SPTSSB, NUMB, TAS2R39, IQANK1, NR4A3, ATP8B1, WSB1, FAM184B, MFSD11, ZFP3, PDPN, PLEKHN1, FGF14, TRAPPC3L, PTK2B, GMNN, PPM1E, POLR2C, CYP11B1, NRIP1, RNF138, ITGAM, HSPE1, NLRC3, HDGFL3, C1orf122, IL17D, ZC3H10, NIPA2, NAA15, KLK12, ZNF662, RPL10A, EPS8L2, TGIF2, AWAT1, PRPF39, FAM168B, PRP4K, RYR1, DEGS2, FHIT, AXL, C2orf68, DNASE1, CLU, DBH, PIGB, RYR2, NDUFAF7, SLC1A4, LARP4, SZT2, CIPC, MESD, C21orf140, PATZ1, UNC93B1, DMXL2, ZNF717, MKLN1, FAM131B, COXFA4L2, RXFP4, TOGARAM2, TBC1D24, RPL23A, DLG2, SKIC8, SLC39A8, SPATA32, SHPRH, BLM, DHX29, TFEB, RBP5, RPL32, EPSTI1, FAM222A, GPR82, ABTB2, COL27A1, FAS, STRC, ZSWIM7, GRIN1, CFAP77, CNOT12, TMPRSS11A, CIZ1, PUS10, TMEM266, C1orf174, UBA7, TSC2, COBL, SLC41A1, PCBD2, SLC13A4, CHCHD7, GSPT1, GSS, TRAM2, UBE2J1, MLLT11, RABL2B, FNTB, PNMA5, OGFOD1, TRPM3, CFL1, SRSF12, FAM124B, FARP2, SUGT1, TIMM22, DCAF15, MLEC, SIRPD, MACROH2A2, AP1S2, CCDC97, EDDM13, HOPX, GPC6, NUDT19, SLC22A3, LPGAT1, RUBCNL, DZIP1, URB1, ERLEC1, COPS6, C1orf87, IL11RA, COX6B2, SPAG4, MDM2, FAM81A, MNMIP1, DBF4, THOC6, MBOAT4, STXBP4, SLC9B1, ZNF540, PPM1L, TUBGCP2, IGFL2, UTS2B, C4orf33, CUL4B, C7orf57, KIF22, MYLK, S100PBP, TSPAN14, ZNF791, HEPN1, ACP6, DHX16, RIPK1, LILRA6, ATP6V1E2, BOLA1, WBP2, PPP2R2D, EED, CORIN, UBAP2L, ADIRF, C3orf49, B4GALNT1, STAB2, IFT57, PDE4DIP, DYRK2, SLC25A35, UBE2D4, RNF11, C20orf204, SPATA24, ADGRD2, ZFTA, RASSF4, LMOD3, MGAT3, GDPD2, SLC47A1, MRNIP, RERGL, CHD1L, DGLUCY, HOXA10, CACNA1H, FLAD1, LRPAP1, GPR152, BACC1, TSR2, FIBP, GALNT6, TRMU, C5AR1, KRT37, APOL4, PICALM, OTUB1, CMTM3, RUFY1, ARL13B, GTPBP2, TICRR, TP73, INKA2, SLC39A14, GLIS3, SULT1C3, ZMIZ1, KRT77, CBR3, ZNF407, DPYSL3, TIGD6, MPDU1, SYCP2, THSD7A, APBB2, ASPA, PBXIP1, TMEM223, PAXIP1, TIPE2, RHAG, TRAF1, DLX4, KDM4E, AARD, OR11H4, HS3ST1, PRTFDC1, PPP2R1B, SLC44A3, C14orf132, COMMD9, CSTF2T, DBNDD2, WDPCP, NUP37, MCHR1, TCF7, STX7, TCEAL3, XPO1, PLN, PHLDA1, RAI2

Column: Table4.xlsx-GO_BiologicalProcess-Term; Table4.xlsx-GO_BiologicalProcess-ID; Table4.xlsx-GO_BiologicalProcess-Input_Gene_ID
Genes (87): PTGER2, CDH13, LIPA, CD48, DUSP22, NFKBIL1, LTB, KNG1, IL21, HLA-B, HLA-DQA1, NFKB1, ESR1, PARP9, RFTN1, CARMIL1, HLA-E, IGFBP4, SIGLEC10, TAP1, PRKCD, PRCP, WNT1, BRD7, LGALS1, ITM2A, STAT3, SLAMF1, FCGR2A, STING1, HLA-DMB, PGLYRP2, DMTF1, PRKCQ, HLA-C, PTGDR, C1QC, MBP, INSL6, OPRM1, IL26, C1QB, ORM2, CLSTN1, NLRP6, A2M, LITAF, SELL, CCR3, VCAM1, NLRP7, ZBTB20, TESK1, C1R, EMILIN2, XCR1, TAPBPL, ACTB, APOL3, ZC3H8, F2R, MMP9, CD244, IFI16, GP6, PDCD1, COL3A1, SARM1, SELPLG, IL27, IFNG, CD40LG, LY9, CD74, PTPRC, NCR3, BIRC3, APOL2, TNFRSF14, ITGB2, GBP5, NOD2, FPR1, HLA-DQB1, CD6, POLG2, CYBA

Column: Table4.xlsx-GO_BiologicalProcess-ENSEMBL_GENE_ID
Genes (84): ZBTB20, PRKCD, ACTB, IL27, CD74, PARP9, ESR1, PGLYRP2, APOL3, VCAM1, CD48, IFNG, MBP, HLA-DQB1, LITAF, NFKBIL1, SELPLG, DMTF1, EMILIN2, CYBA, MMP9, CD244, COL3A1, APOL2, NLRP7, IGFBP4, C1QC, HLA-E, NOD2, F2R, LIPA, GBP5, SIGLEC10, BRD7, NFKB1, FPR1, KNG1, ITGB2, PTGER2, PTPRC, IL26, STAT3, RFTN1, WNT1, PDCD1, BIRC3, CDH13, TAP1, IL21, TAPBPL, NCR3, ORM2, ITM2A, CARMIL1, NLRP6, C1R, GP6, XCR1, IFI16, PTGDR, C1QB, OPRM1, SLAMF1, DUSP22, PRCP, PRKCQ, CCR3, HLA-DQA1, TNFRSF14, POLG2, STING1, INSL6, CD6, A2M, TESK1, CLSTN1, CD40LG, HLA-C, SELL, LY9, SARM1, LGALS1, FCGR2A, ZC3H8
